Gene lists read by software from the paper's tables and supplementary files (Rummagene). Names were converted to human gene symbols, whatever the organism studied; row order is not kept.

Genes (5): NOS3, KDR, VEGFA, GAPDH, PECAM1
Column: research.0255.f1.docx-2-Gene
Caption: Materials and MethodsFigs. S1 to S17Tables S1 to S3  Click here for additional data file

Paper: PMC10603392
